Paper: PMC7650191
Source: Rummagene, which extracts columns of genes from supplementary tables. Genes are given as human symbols even where the study used another organism, and not in the table's order.

Column: 12935_2020_1596_MOESM1_ESM.docx-0-Gene_name
Caption: Cells in logarithmic growth phase were seeded in a 24-well plate (3 × **1**)  Additional file 1. Additional tables
Genes (13): AKT1, CASP3, CCND1, EGF, EGFR, ESR1, GAPDH, IL6, JUN, MAPK1, PTGS2, TP53, VEGFA
